Source: Rummagene, which extracts columns of genes from supplementary tables. Genes are given as human symbols even where the study used another organism, and not in the table's order.

Genes (50): PPP6R3, SAXO6, RUNX2, SYNE2, PICALM, HOOK3, ITPR2, RAPGEF6, CNIH4, TRIP12, PIK3C2A, PTGER4, TMF1, NCOA2, SKAP2, MEF2C, PKP4, UBE2H, EFHC1, ALCAM, EIF4B, CHD2, PRKAA1, MAPK14, SCAF4, ANKRD10, FCHSD2, DNAJC7, ELL2, SLC25A37, PPP2R2D, ZCCHC7, BBX, SCLT1, F2RL1, PTEN, KISS1R, NSMAF, IL1RAP, MGAT5, RPRD1A, CELF2, ACP3, KMT2E, TGFBR2, QKI, RAPGEF2, ATP2C1, AZIN1, ARID2
Column: 1755-8794-2-9-S1.doc-0-Gene_Symbol
Caption: Microarray data from isolated peripheral blood neutrophil RNA were obtained from **1**  Additional File 1Table 1. Differentially expressed genes in jia v control neutrophils  Click here for file

Genes (8): EIF4B, FGD4, MARF1, IFT56, ASXL2, PRDM5, MCL1, PSMD7
Column: 1755-8794-2-9-S2.doc-0-Gene_Symbol
Caption: in patients (1.8 – 3.0-fold different), and 51 were under-expressed in patients (1.8 – **2**)  Additional File 2Table 2. Differentially expressed genes in jdm v control neutrophils  Click here for file

Genes (8): TGFBR3, ZBTB16, GZMK, ID2, CD160, MTUS1, MYBL1, GZMH
Column: 1755-8794-2-9-S4.doc-0-Gene_Symbol
Caption: Twenty-six genes were statistically different between the JDM and control PBMC samples (Additional File **4**)  Additional File 4Table 4. Differentially expressed genes in jdm v control pbmc  Click here for file

Genes (122): SNN, ARHGAP6, TREML1, SIRAL2, JAM3, STXBP2, GTPBP2, H2BC21, TRIM58, LEPR, DSC2, SIGLEC5, FBXL3, HBG1, CELF2, HBQ1, PROS1, TPM1, ITGB5, ABLIM3, SPX, CCAR1, GM2A, SNCA, CPNE5, FHL1, RHOBTB1, MGLL, ANKRD9, CALD1, SAMHD1, R3HDM4, DUSP16, STRN4, AQP10, TUBB1, ANKRD10, F13A1, CYB5R3, BCL2L1, PTEN, PTGS1, SEPTIN5, ITGB3, GP9, CTSA, ATP2A3, GSTM4, GZMK, FLNA, SLC16A3, MYBL1, MPIG6B, PRUNE1, ALOX12, PRSS23, NUCB1, SLC25A39, DMTN, SLC25A37, PTCH1, PTPRJ, MYL9, PDLIM1, SLC35E2B, YES1, LTBP1, SPI1, BSG, ALAS2, LRRN3, YIF1B, XK, CR1, TGFB1I1, WBP2, KLRB1, SELP, SH3BGRL2, FNBP1, FAXDC2, TPM4, WASF3, ABCC4, PDCL3, ORAI2, DAPK3, YWHAE, CTDSPL, TRAPPC1, THBS1, CLU, EGF, PARVB, GAS2L1, SMOX, CDC14A, CTTN, LGALSL, SPARC, NRGN, ESAM, NFE2, MFAP3L, TMEM158, C1orf198, CMTM5, MPL, TTC7B, PRKAR2B, RUFY1, MARCHF2, SYTL3, KLRC3, WDR1, HBG2, ID2, GFI1B, JAK3, ITGA2B, GMPR, TAL1
Column: 1755-8794-2-9-S3.doc-0-Gene_Symbol
Caption: RNA isolated from PBMC from 15 patients with JIA, 1**3**  Additional File 3Table 3. differentially expressed genes in jia v control pbmc  Click here for file

Paper: PMC2649160
